Source: Rummagene, which extracts columns of genes from supplementary tables. Genes are given as human symbols even where the study used another organism, and not in the table's order.

Genes (17): NPR1 NIPSNAP3B LRTM3 CFAP43 FAM209A UPK3BL1 ACVR1C ANKRD23 TMPRSS5 SAXO2 CYP2C18 TRPV3 OR2B6 FGFR4 YPEL1 SPATA25 H3C10
Column: 13046_2023_2844_MOESM4_ESM.xlsx-Table_S3-Table_S3_Overlapping_genes_identified_from_RNA-seq_and_TCGA_database
Caption: METTL16-regulated genes which were positively correlated with PRDM15 in CCA (Fig. 6A, Supplementary Table **S3**)  Additional file 4: Table S3. Overlapping genes identified from RNA-seq and TCGA database

Genes (60): ENAH ADGRL2 SATB2 CDK5RAP2 KLHL36 RPS6KL1 SETD5 ZBTB11 QPCTL DUSP18 MMACHC STS DSN1 CUX1 AKAP13 COX10 SPG7 YLPM1 CRYBG3 VPS39 RBM19 CCDC15 TAF5L WARS1 ZBTB48 CD99L2 CCL27 HGSNAT TBCD CCDC57 PLCE1 UNC45A TBC1D10B AMIGO3 RHOQ PHC1 RRAGC RARG BBS12 IGF1R EXT1 CLIP1 POLR3GL PNMA1 KMT2D ZNF526 PRDM15 PCNX1 ZNF225 ZFC3H1 ANKLE2 NUDCD3 NRDE2 TUBGCP4 DSEL NSD2 CEP85L RCCD1 HDDC3 OTULIN
Column: 13046_2023_2844_MOESM3_ESM.xlsx-Table_S2-Table_S2_Overlapping_genes_identified_by_m6A-seq_from_METTL16_knockout_and_control_CCLP1_and_HuCCT1_cells
Caption: Additional file 3: Table S2. Overlapping genes identified by m6A-seq from METTL16 knockout and control CCLP1 and HuCCT1 cells

Paper: PMC10566113
